Paper: PMC4357262
Gene lists read by software from the paper's tables and supplementary files (Rummagene). Names were converted to human gene symbols, whatever the organism studied; row order is not kept.

Column: fncel-09-00082.pdf-4-Gene_Fold_mRNA
Genes (6): CCL2, CCR2, CXCL12, CXCR4, IL18, IL6
